Paper: PMC11405643
Source: Rummagene, which extracts columns of genes from supplementary tables. Genes are given as human symbols even where the study used another organism, and not in the table's order.

Column: mmc1.xlsx-Table_S2-Unnamed_1
Genes (62): ACTA1 ACTG2 ALOX5 APOL6 AQP3 C2CD2 CA12 CA3 CADPS2 CCKBR CITED4 CYBRD1 DDI2 DEPP1 ELF4 ENPEP FEZ1 FKBP2 GJA5 GLIPR2 GPR176 GPRC5A H2AC14 H3C7 HEG1 HIC1 IL32 KRT7 LRRC24 LYPD2 MB MYCT1 PHLDA2 PLEKHA6 PRG2 PRSS1 RAB37 RFLNA RFLNB S100A13 S100A14 S100A16 S100P SCD5 SEMA6D SH3GL3 SLC12A3 SLC23A2 SLC3A1 SLC7A3 SNURF SOX2 SPARCL1 SYNE1 SYNJ2BP-COX16 TENM1 TMEM160 TUNAR VIPR1 WNT7A YPEL2 ZNF664-RFLNA

Column: mmc1.xlsx-Table_S2-Unnamed_6
Genes (155): ADRA2C AKR1D1 ALCAM ALPL AMBN ANGPTL2 ARHGEF38 ATG9B AXIN2 AZIN2 BARX2 BGN BMP7 C11orf96 CADPS CCDC160 CCND1 CD44 CDA CDX1 CDX2 CES1 CIMAP3 COL4A1 CPXM2 CRABP2 CRYBA2 CSF2RB CSGALNACT1 CTNNA2 CXCL12 DACT1 DIRAS2 DLX2 DLX5 DNAI1 DYNC1I1 EDA EDIL3 ENDOU EPDR1 EVA1A FAM167A FAM222A FGFBP1 FNDC4 FREM1 FRMPD1 FSCN1 GABRA3 GATA5 GDF6 GGT1 GGT5 GNAO1 GPR83 GRHL3 GRM2 GUCY1A1 HAS2 HOXB7 HPX IGSF1 IGSF11 ISM2 ITIH5 JAG1 KCNJ13 KCNJ8 KCNV1 KIF26B KIT KRT80 LBH LECT2 LEF1 LMX1B LRATD1 LRRN4 ME1 MEIS2 MET MSX1 MSX2 MTSS1 MTSS2 MYL3 NKD1 NKX1-2 NME5 NOTUM NRXN2 NRXN3 NTF3 NTM NXPH3 P2RY2 PADI2 PDE4D PIWIL4 PLA2G2A PMP22 PRR15L PRSS35 PTCH1 PTCH2 PTH1R RARG RASGEF1B RASSF10 RHOBTB1 RNF152 RUNX1 SEMA3B SH3GL2 SHF SLC13A4 SLC34A2 SLC38A8 SLC6A6 SLCO2A1 SOSTDC1 SOX3 SP5 SP6 SPOCK1 SRCIN1 SSUH2 STEAP3 TACR1 TFAP2B TINAGL1 TMEM200A TMEM229A TMEM266 TMEM37 TMEM45A TNC TNFRSF19 TP73 TRIL TRIM29 TSPEAR TTC29 TUBA4A TUBB2A TUBB2B URAD VIM VRTN VSTM2L WNT5B ZFP36L2 ZNF503 ZNF703

Column: mmc1.xlsx-Table_S4-Unnamed_1
Genes (297): A2M ABCG2 ACE2 ACER2 ACTC1 ADAM12 ADAM33 ADAM8 ADGRF4 ADGRL3 AKR1B1 ALOX5 ANO1 ANO4 APOA2 APOBR AQP1 AQP3 ART4 ATG9B ATP6V1C2 BCL11A BGN BLNK BMP4 BMP5 C11orf96 C1orf115 C2orf72 C5 CA3 CASP4 CBLN2 CCL5 CCR1 CCR7 CD274 CD44 CD52 CD55 CDA CDCA7L CDH20 CDH5 CDKN2A CDX2 CEACAM1 CEBPA CFB CGA CGB1 CGB2 CGB3 CGB5 CGB8 CHRM2 CIDEB CKB CKMT1A CKMT1B CLDN1 CLDN11 CLEC12A CLEC1A COL11A1 COL6A3 CORO6 CRYAB CRYBG1 CSF2RA CSF2RB CSF3R CXCL2 CXCR6 CYP11A1 CYP19A1 CYP26A1 CYP26B1 CYSLTR2 DAB2 DACT2 DCN DEPP1 DHRS9 DLX3 DLX5 DUSP5 DUSP9 DYSF ECM1 EDN3 EFHD1 EGR1 ELAVL2 ELMOD1 ENDOU ENG EPHA4 EPOP ERVFRD-1 ERVV-1 ERVV-2 ERVW-1 ESAM FAM25A FAM43A FAM43B FAM78A FBN3 FHDC1 FLRT2 FLT1 FNDC1 FOLR1 FOXO4 FSTL3 GAST GATA2 GATA6 GCM1 GDF15 GFPT2 GJA5 GLDN GPC3 GPR157 GPR176 GPR32 GSTA3 GSTA4 H2BC26 HAP1 HCAR2 HEG1 HES2 HEY2 HMOX1 HOPX HSD11B2 HSD17B1 HSD3B1 HSPB8 HTRA4 IFI30 IFI6 IFIT2 IGFBPL1 IGFL1 IL2RB IL6 INSL4 IRX4 ISM2 KCNMA1 KCNN4 KHK KISS1 KMO KRT14 KRT17 KRT23 KRT80 LAMA3 LECT2 LEP LGALS13 LGALS16 LIPG LPL LRCH2 LRG1 LVRN LY6G6C MAFF MAN1C1 MAOA MFSD2A MGLL MICAL2 MISP MISP3 MMP12 MT1X MUC15 MYCN MYO18A NAP1L3 NCEH1 NCMAP NDST3 NEURL1 NLRP10 NLRP7 NOS2 NPY NR4A1 NTNG2 NUPR1 OLR1 OVOL1 OXTR PAGE4 PALM3 PCP4L1 PCSK6 PDCD1LG2 PDE2A PDGFD PGF PHLDA2 PHOSPHO1 PIEZO2 PLA2G2F PLCL1 PLIN2 POSTN PROB1 PSCA PSG5 PSG9 RARB RASL12 RELN RRAD RSPO3 RYR2 S100A7 S100P SACK1F SAMD5 SAT1 SCIN SEMA5B SEMA7A SERPINE1 SFRP2 SGK1 SH2D5 SLC12A3 SLC13A4 SLC15A3 SLC16A10 SLC16A9 SLC18A3 SLC22A11 SLC38A3 SLC40A1 SLC43A2 SLC52A1 SLC52A3 SLC68A1 SLC7A8 SLCO2B1 SLCO4A1 SLFNL1 SLPI SNAI1 SOD3 SORBS1 SPRY2 ST6GALNAC3 STAT4 TACC2 TCL1B TFCP2L1 TFPI TGFBR3 THEM5 TLE2 TLR7 TMEM150C TMEM40 TMEM52B TMPRSS2 TMPRSS6 TMSB15A TNFAIP2 TNFRSF1B TNS4 TOX TP63 TPPP3 TRABD2A TREML2 TRIM29 TUBA4A UNC13D UPK3B VAV3 VSIR WNT7A XAGE2 XCR1 ZBTB7C ZNF114 ZNF467 ZNF750
